Gene lists read by software from the paper's tables and supplementary files (Rummagene). Names were converted to human gene symbols, whatever the organism studied; row order is not kept.

Genes (7): TNKS, TIPARP, PARP1, ZC3HAV1, PARP2, TNKS2, PARP4
Column: 41467_2022_33731_MOESM3_ESM.xlsx-Fig_2a-Fig_2a

Genes (14): PARP2, PARP3, PARP6, PARP9, PARP4, PARP10, PARP8, PARP11, PARP15, PARP16, TBP, PARP1, PARP14, PARP12
Column: 41467_2022_33731_MOESM3_ESM.xlsx-Suppl_Fig_2a-Suppl_Fig_2a

Paper: PMC9576699
